Paper: PMC12659660
Source: Rummagene, which extracts columns of genes from supplementary tables. Genes are given as human symbols even where the study used another organism, and not in the table's order.

Column: kbr-2025-0050-0001-548692.nxml-Table_2-Enriched_in_full-term_infants
Genes (20): EFEMP2 PCDH18 MYH9 PRCP CDH15 TMED3 LUM THBS4 CDH11 AKR1A1 FMOD ANPEP CLEC14A KRT13 GNAS ATP6AP1 ITIH2 APEH CDH6 MGAM

Column: kbr-2025-0050-0001-548692.nxml-Table_2-Unnamed_5
Genes (18): SCGB1A1 MAN2B1 TIE1 TLN1 RNF13 TM9SF3 BST2 VSTM2B DPP7 GAA AZGP1 GLA SERPINA3 DMBT1 MT1H HLA-DMB ARSB FDX1

Column: Supplementary_material-Suppl.4-s4.xlsx-Sheet1-Unnamed_1
Genes (98): HNRNPA3 CHERP BCAM CPPED1 ARRDC1 HRG S100A7 F13B CHD5 CRYBG2 NPC2 DLK1 EEF1A1 GPRC5C TGM2 MVP IHH SLITRK6 GAPDHS SNF8 NIT2 VPS25 PPIA IL6R SCUBE1 B4GAT1 SCUBE3 VDAC1 ASS1 ABRACL ANXA2 RPS28 EIF3H HDAC9 ARHGAP26 TMEM119 CTBS PRDX6 SST PLSCR1 HLA-DRB1 SCRN2 TSPAN4 OLFM2 FRMD6 COL17A1 LTBP1 ERBB4 CORO2A RTN3 RPSA CD58 HAVCR2 HLA-C AGA SERPINF1 MMP9 SEL1L HLA-A SLC35F6 GLUD1 GRN PCDHB10 PLAUR DSC3 PYCARD PCDHGA6 RARRES1 APEX1 SRPRB GPRC5B ADGRB1 FGL1 LILRB1 HABP2 CD93 CHMP2A BHMT CAPNS1 EPHA2 KRT6A BST2 RGMA EPHB2 SLC15A2 CSTB HNRNPC SERPINI1 ENO2 C4BPA AMY1C UQCRC2 UNC5C IQGAP1 ADIPOQ MMP14 DSG3 GLO1

Column: Supplementary_material-Suppl.4-s4.xlsx-Sheet2-Unnamed_1
Genes (54): PUDP HLA-A B3GNT2 LIPA NPR3 PAXX HNRNPAB PSMF1 LXN GLOD4 HLA-C CALM2 BTNL3 TIE1 LAYN AIF1L RNASE2 MANSC1 MACO1 H1-0 BCAN SCGB1D2 TOR1AIP2 GPC4 PTCH1 LRRC71 HLA-DRB1 VWF TMED4 NCSTN C1QTNF5 ITIH2 PRTN3 DNPH1 UBA1 JAG1 GYG1 HLA-B PAM CYBRD1 PHC3 ADSS2 PHGDH ULBP2 PCBD1 PENK PPIC ACO2 KRT74 LOXL4 GPNMB GPRC5C ADGRG1 ASAH1
